Paper: PMC10713397
Gene lists read by software from the paper's tables and supplementary files (Rummagene). Names were converted to human gene symbols, whatever the organism studied; row order is not kept.

Column: aging-15-205213-s003.xlsx-ALL-Unnamed_1
Caption: 529 pairs of positive correlation (PoC) (p < 0.05, the results were listed in **Supplementary Table 3**)
Genes (535): ABHD17B, ACOT9, ACOX1, ACTR2, ADH5, ADRA2B, AGO1, AHSA1, AKR1D1, AKT3, ALG9, ANK1, ANK3, ANKRD40, ANLN, AP2B1, AP3S2, AQR, ARHGEF19, ARPIN, ASCC1, ASH1L, ATAD5, ATF6, ATG12, ATP6V0E1, ATP6V1B1, ATP6V1B2, ATXN1, ATXN3, AVL9, B3GALNT2, B4GALT5, B4GALT7, BCL2, BCL2L12, BIRC5, BMPR1A, BNIP2, BPNT1, BPTF, BRAP, BRD7, BTD, BTLA, BTN3A3, BUB1, BZW1, C3, CA8, CACUL1, CAND1, CANX, CAPZA2, CARD10, CASK, CBARP, CBX2, CBX4, CCDC117, CCDC127, CCDC83, CCND2, CCND3, CCNE1, CCNE2, CCNT1, CCSER2, CD2AP, CD40, CDC14A, CDC14B, CDC37L1, CDC42SE2, CDK12, CDK17, CDKN1A, CDNF, CENPI, CEP104, CERK, CFAP418, CHAC1, CHMP1B, CKAP4, CLCN5, CLN8, CLTC, CMTM4, CNNM2, CNNM3, CNNM4, COL1A1, CPM, CRCP, CREBL2, CREBRF, CRIPT, CRISPLD2, CRK, CSNK1G3, CTDSPL, CTSA, CTSD, CUL3, CYBRD1, CYP20A1, CYP26B1, CYP51A1, DCAF10, DCAF17, DCLRE1A, DCP1A, DCTN5, DDHD2, DDX3X, DECR1, DENND6B, DHFR, DHODH, DLST, DMAC2L, DNAH17, DNAJC10, DNAL1, DNTTIP2, DR1, DSG3, DTX3L, DUSP19, DVL3, DYNLL2, E2F3, EFHD2, EGR3, EIF4H, EMILIN2, EPOR, ERAP2, ESCO2, ETFDH, EVI5, EXPH5, EXT1, FAM162A, FAM229B, FANCA, FANCM, FBXL18, FBXW7, FFAR2, FGF2, FGFR1, FKTN, FNDC3B, FOSL2, FOXK1, FRK, FSCN1, GABRR2, GATC, GCM1, GEMIN6, GGCX, GJA9, GK5, GLP2R, GNB2, GNPTAB, GPAT4, GPR75, GREM2, GRK3, GTF3C6, GTPBP10, GXYLT2, H3C10, HACD2, HAUS3, HCAR1, HCFC2, HDGF, HECTD3, HJURP, HMGB1, HNRNPA1L2, HNRNPK, HOOK3, HPCAL1, HSD17B12, HSD17B13, HSPA8, IFITM1, IFNAR1, IGF1R, IGF2R, IHO1, IKBKB, IL10, IL10RB, IL2, IL4, INKA2, INO80, INTU, IREB2, IRGQ, ITGA2, ITGAX, IVD, JARID2, KANK1, KCNE3, KCTD20, KIAA0408, KIAA0513, KIAA1614, KIAA1671, KIF23, KIF5B, KLC2, KLHL15, KPNA3, L1CAM, L2HGDH, LANCL1, LARP1, LAX1, LDLR, LHPP, LIMS1, LIPC, LIPH, LIX1L, LRFN1, LRP10, LRRC58, LRWD1, LURAP1L, LYVE1, LYZ, MAP3K7, MAP3K9, MAP4K2, MARVELD2, MATCAP1, MCF2L2, MCM7, MCM8, MESD, MIDEAS, MIEF1, MIGA1, MINK1, MMS22L, MOB4, MPL, MPLKIP, MRGBP, MRPL10, MRPL36, MRPS14, MSX2, MT1E, MTMR10, MTMR3, MTPN, MYB, MYO5A, N4BP1, NAPG, NARF, NCKAP1, NIF3L1, NKD2, NME2, NMNAT1, NNT, NOM1, NONO, NPLOC4, NPR1, NR6A1, NRBF2, NSD2, NT5DC3, NUCKS1, NUFIP2, NUP42, NUP50, NWD1, OCRL, ODF2L, ORAI2, ORC4, OSCAR, P2RY11, PAPOLG, PARD6B, PARP11, PBX1, PDCL3, PDE12, PDE4C, PEAK3, PHKA1, PI4K2B, PIGW, PIK3R1, PIK3R4, PISD, PLAA, PLAG1, PLCXD1, PLEKHA1, PLEKHG2, PLEKHG5, PLPP3, PMPCA, PNRC2, POU3F1, PPIL4, PPIP5K2, PPM1A, PPP1R11, PPP2R5C, PPP6R1, PRDM4, PRICKLE1, PRKAR2A, PRPF4, PRPS1, PRSS21, PSMB2, PSME3, PSMG2, PTGES2, PTPRD, PURB, QPCTL, RAB3B, RAB3IP, RALGAPB, RAPH1, RBBP8, RBM43, RC3H1, RCC1L, RDH13, RECK, REL, RESF1, RFFL, RFK, RIF1, RIMS3, RNF115, RNF222, RPL18A, RPL23, RPL35A, RPS6KA2, RPS6KA3, RTN4, S100A16, SALL1, SBF1, SBNO1, SCARF1, SCD5, SDHAF1, SEC16A, SEC24A, SELPLG, SEMA3E, SERBP1, SERTAD2, SESTD1, SETD1B, SF3B1, SF3B3, SFMBT2, SFT2D2, SGO1, SGPP2, SIAE, SIGLEC9, SINHCAF, SKI, SLC24A4, SLC25A12, SLC25A32, SLC26A2, SLC29A2, SLC2A3, SLC2A5, SLC30A5, SLC30A7, SLC33A1, SLC35F5, SLC43A2, SLC7A14, SLX4, SMAD2, SMAD7, SMC5, SNAPC3, SNRPD1, SNTB2, SNX22, SOCS1, SOCS5, SOCS7, SOD2, SOX9, SPI1, SPIRE2, SPPL2A, SPRED1, SPTLC3, SREK1, SRGAP1, SRPRA, SSBP2, STK17B, STK38, STX2, SVOP, SZRD1, TAF8, TAOK1, TARS2, TBCCD1, TCEANC2, TCF20, TEAD1, TERF2, TESK2, TFAP2A, TFCP2, TFDP2, TG, TGS1, THAP6, TIFA, TIGAR, TLK1, TLL1, TMED4, TMEM100, TMEM106B, TMEM170A, TMEM184B, TMEM245, TNFRSF11A, TNFRSF13C, TOMM20, TOR1AIP1, TP53, TPCN2, TRAF6, TRAK1, TRAPPC10, TRIM35, TRIM59, TRIM72, TRMT2B, TRPM6, TSC22D2, TSPAN31, TTC9C, TUT1, TXK, TXNDC15, TXNDC5, TXNL1, UBFD1, UBN2, UBR3, UGGT1, UGGT2, UGT2B4, UHMK1, ULBP3, UQCR11, USP1, USP48, USP53, UTP11, VBP1, VCAM1, VEGFA, VOPP1, VSTM4, WAC, WDR5B, WEE1, XKR7, YRDC, YTHDC1, YWHAZ, YY1, ZBTB34, ZBTB44, ZC3H11A, ZCCHC4, ZDBF2, ZFHX4, ZFP30, ZFP82, ZFYVE9, ZMAT3, ZMYM1, ZNF106, ZNF264, ZNF35, ZNF367, ZNF419, ZNF451, ZNF566, ZNF573, ZNF585B, ZNF587, ZNF611, ZNF620, ZNF622, ZNF639, ZNF70, ZNF704, ZNF793, ZNF805, ZNF843, ZNF91, ZNRF2, ZNRF3

Column: aging-15-205213-s003.xlsx-positive-GeneSymbol
Caption: 529 pairs of positive correlation (PoC) (p < 0.05, the results were listed in **Supplementary Table 3**)
Genes (524): ABHD17B, ACOT9, ACOX1, ACTR2, ADH5, ADRA2B, AGO1, AHSA1, AKR1D1, AKT3, ALG9, ANK1, ANK3, ANKRD40, ANLN, AP2B1, AP3S2, AQR, ARHGEF19, ARPIN, ASCC1, ASH1L, ATAD5, ATF6, ATG12, ATP6V0E1, ATP6V1B1, ATP6V1B2, ATXN1, ATXN3, AVL9, B3GALNT2, B4GALT5, BCL2, BCL2L12, BIRC5, BMPR1A, BNIP2, BPNT1, BPTF, BRAP, BRD7, BTD, BTLA, BTN3A3, BUB1, BZW1, C3, CA8, CACUL1, CAND1, CANX, CAPZA2, CARD10, CASK, CBARP, CBX2, CBX4, CCDC117, CCDC127, CCDC83, CCND2, CCND3, CCNE1, CCNE2, CCNT1, CCSER2, CD2AP, CD40, CDC14A, CDC14B, CDC37L1, CDC42SE2, CDK12, CDK17, CDKN1A, CENPI, CEP104, CERK, CFAP418, CHAC1, CHMP1B, CKAP4, CLCN5, CLN8, CLTC, CMTM4, CNNM2, CNNM3, CNNM4, COL1A1, CPM, CRCP, CREBL2, CREBRF, CRIPT, CRISPLD2, CRK, CSNK1G3, CTDSPL, CTSA, CTSD, CUL3, CYBRD1, CYP20A1, CYP26B1, CYP51A1, DCAF10, DCAF17, DCLRE1A, DCP1A, DCTN5, DDHD2, DDX3X, DECR1, DENND6B, DHFR, DHODH, DLST, DMAC2L, DNAH17, DNAJC10, DNAL1, DNTTIP2, DR1, DSG3, DTX3L, DUSP19, DVL3, DYNLL2, E2F3, EFHD2, EGR3, EIF4H, EMILIN2, EPOR, ERAP2, ESCO2, ETFDH, EVI5, EXPH5, EXT1, FAM229B, FANCA, FANCM, FBXL18, FBXW7, FFAR2, FGF2, FGFR1, FKTN, FNDC3B, FOSL2, FOXK1, FRK, FSCN1, GABRR2, GATC, GCM1, GEMIN6, GGCX, GJA9, GK5, GLP2R, GNB2, GNPTAB, GPAT4, GPR75, GREM2, GRK3, GTF3C6, GTPBP10, GXYLT2, H3C10, HACD2, HAUS3, HCAR1, HCFC2, HDGF, HECTD3, HJURP, HMGB1, HNRNPK, HOOK3, HPCAL1, HSD17B12, HSD17B13, HSPA8, IFITM1, IFNAR1, IGF1R, IGF2R, IHO1, IKBKB, IL10, IL10RB, IL2, IL4, INKA2, INO80, INTU, IREB2, IRGQ, ITGA2, ITGAX, IVD, JARID2, KANK1, KCNE3, KCTD20, KIAA0408, KIAA0513, KIAA1614, KIAA1671, KIF23, KIF5B, KLC2, KLHL15, KPNA3, L1CAM, L2HGDH, LANCL1, LARP1, LAX1, LDLR, LHPP, LIMS1, LIPC, LIPH, LIX1L, LRFN1, LRP10, LRRC58, LRWD1, LURAP1L, LYVE1, LYZ, MAP3K7, MAP3K9, MAP4K2, MARVELD2, MATCAP1, MCF2L2, MCM7, MCM8, MESD, MIDEAS, MIEF1, MIGA1, MINK1, MMS22L, MOB4, MPL, MPLKIP, MRGBP, MRPL10, MRPL36, MRPS14, MSX2, MTMR10, MTMR3, MTPN, MYB, MYO5A, N4BP1, NAPG, NARF, NCKAP1, NIF3L1, NKD2, NME2, NMNAT1, NNT, NOM1, NONO, NPLOC4, NPR1, NRBF2, NSD2, NT5DC3, NUCKS1, NUFIP2, NUP42, NUP50, NWD1, OCRL, ODF2L, ORAI2, ORC4, OSCAR, P2RY11, PAPOLG, PARD6B, PARP11, PBX1, PDCL3, PDE12, PDE4C, PEAK3, PHKA1, PI4K2B, PIGW, PIK3R1, PIK3R4, PISD, PLAA, PLAG1, PLCXD1, PLEKHA1, PLEKHG2, PLEKHG5, PLPP3, PMPCA, PNRC2, POU3F1, PPIL4, PPIP5K2, PPM1A, PPP1R11, PPP2R5C, PPP6R1, PRDM4, PRICKLE1, PRKAR2A, PRPF4, PRPS1, PRSS21, PSMB2, PSME3, PSMG2, PTGES2, PTPRD, PURB, QPCTL, RAB3B, RAB3IP, RALGAPB, RAPH1, RBBP8, RBM43, RC3H1, RCC1L, RDH13, RECK, REL, RESF1, RFFL, RFK, RIF1, RIMS3, RNF115, RNF222, RPL18A, RPL35A, RPS6KA2, RPS6KA3, RTN4, S100A16, SALL1, SBF1, SBNO1, SCARF1, SCD5, SDHAF1, SEC16A, SEC24A, SELPLG, SEMA3E, SERBP1, SERTAD2, SESTD1, SETD1B, SF3B1, SF3B3, SFMBT2, SFT2D2, SGO1, SGPP2, SIAE, SIGLEC9, SINHCAF, SKI, SLC24A4, SLC25A12, SLC25A32, SLC26A2, SLC2A3, SLC2A5, SLC30A5, SLC30A7, SLC33A1, SLC35F5, SLC43A2, SLC7A14, SLX4, SMAD2, SMAD7, SMC5, SNAPC3, SNRPD1, SNTB2, SNX22, SOCS1, SOCS5, SOCS7, SOD2, SOX9, SPI1, SPPL2A, SPRED1, SPTLC3, SREK1, SRGAP1, SRPRA, SSBP2, STK17B, STK38, STX2, SVOP, SZRD1, TAF8, TAOK1, TARS2, TBCCD1, TCEANC2, TCF20, TEAD1, TERF2, TESK2, TFAP2A, TFCP2, TFDP2, TG, TGS1, THAP6, TIFA, TIGAR, TLK1, TLL1, TMED4, TMEM100, TMEM106B, TMEM170A, TMEM184B, TMEM245, TNFRSF11A, TNFRSF13C, TOMM20, TOR1AIP1, TP53, TPCN2, TRAF6, TRAK1, TRAPPC10, TRIM35, TRIM59, TRIM72, TRMT2B, TRPM6, TSC22D2, TSPAN31, TTC9C, TXK, TXNDC15, TXNDC5, TXNL1, UBFD1, UBN2, UBR3, UGGT1, UGGT2, UGT2B4, UHMK1, ULBP3, UQCR11, USP1, USP48, USP53, UTP11, VBP1, VCAM1, VOPP1, VSTM4, WAC, WDR5B, WEE1, XKR7, YRDC, YTHDC1, YWHAZ, YY1, ZBTB34, ZBTB44, ZC3H11A, ZCCHC4, ZDBF2, ZFHX4, ZFP30, ZFP82, ZFYVE9, ZMAT3, ZMYM1, ZNF106, ZNF264, ZNF35, ZNF367, ZNF419, ZNF451, ZNF566, ZNF573, ZNF585B, ZNF587, ZNF611, ZNF620, ZNF622, ZNF639, ZNF70, ZNF704, ZNF793, ZNF805, ZNF843, ZNF91, ZNRF2, ZNRF3

Column: aging-15-205213-s003.xlsx-negative-GeneSymbol
Caption: 529 pairs of positive correlation (PoC) (p < 0.05, the results were listed in **Supplementary Table 3**)
Genes (338): ACOT9, ACOX1, ACTR2, ADH5, ADRA2B, AGO1, AKR1D1, AKT3, ALG9, ANK3, ANKRD40, AP2B1, AP3S2, AQR, ARHGEF19, ARPIN, ASCC1, ASH1L, ATF6, ATG12, ATP6V1B1, ATXN1, B3GALNT2, B4GALT5, B4GALT7, BCL2, BCL2L12, BIRC5, BMPR1A, BNIP2, BPTF, BRAP, BTD, BTLA, BTN3A3, BZW1, C3, CA8, CACUL1, CAND1, CANX, CAPZA2, CARD10, CASK, CCDC117, CCDC83, CCND2, CCND3, CCNT1, CCSER2, CD2AP, CD40, CDC14A, CDC14B, CDC37L1, CDC42SE2, CDK12, CDKN1A, CDNF, CEP104, CERK, CHMP1B, CLTC, CMTM4, CNNM3, CPM, CREBL2, CREBRF, CRIPT, CRISPLD2, CRK, CSNK1G3, CUL3, CYBRD1, CYP20A1, CYP26B1, CYP51A1, DCAF10, DCP1A, DCTN5, DDX3X, DECR1, DENND6B, DMAC2L, DNAJC10, DNTTIP2, DR1, DSG3, DUSP19, EFHD2, EGR3, EPOR, ERAP2, EVI5, EXPH5, FAM162A, FBXW7, FFAR2, FGF2, FGFR1, FNDC3B, FOSL2, FRK, GCM1, GGCX, GK5, GNB2, GNPTAB, GPR75, GREM2, GRK3, GXYLT2, H3C10, HCAR1, HCFC2, HNRNPA1L2, HSD17B13, IFITM1, IFNAR1, IGF1R, IGF2R, IL10RB, IL4, INKA2, INO80, INTU, IREB2, ITGA2, KANK1, KIAA0408, KIAA0513, KIAA1614, KIAA1671, KIF5B, KLHL15, KPNA3, L1CAM, LANCL1, LAX1, LDLR, LHPP, LIMS1, LIPH, LIX1L, LRFN1, LRP10, LRRC58, LRWD1, LURAP1L, LYVE1, LYZ, MAP3K7, MAP4K2, MARVELD2, MATCAP1, MCM8, MESD, MIDEAS, MIGA1, MINK1, MMS22L, MOB4, MPL, MRPL36, MSX2, MT1E, MTMR10, MTMR3, MYB, MYO5A, N4BP1, NAPG, NCKAP1, NME2, NMNAT1, NNT, NPR1, NR6A1, NRBF2, NT5DC3, NUFIP2, NWD1, P2RY11, PAPOLG, PARD6B, PARP11, PBX1, PDE12, PEAK3, PHKA1, PI4K2B, PIK3R1, PISD, PLAG1, PLEKHA1, PLEKHG2, PLEKHG5, PLPP3, PPIL4, PPIP5K2, PPM1A, PPP1R11, PPP2R5C, PRDM4, PRICKLE1, PRKAR2A, PRSS21, PSME3, PTGES2, PTPRD, PURB, QPCTL, RAB3B, RALGAPB, RAPH1, RBBP8, RBM43, RC3H1, REL, RESF1, RFFL, RFK, RIF1, RIMS3, RNF222, RPL18A, RPL23, RPL35A, S100A16, SALL1, SBNO1, SCD5, SDHAF1, SEC24A, SEMA3E, SERTAD2, SESTD1, SF3B3, SFMBT2, SFT2D2, SIAE, SINHCAF, SLC24A4, SLC25A12, SLC26A2, SLC29A2, SLC2A3, SLC2A5, SLC30A5, SLC30A7, SLC33A1, SLC35F5, SLC7A14, SMAD2, SMAD7, SMC5, SNTB2, SNX22, SOCS5, SOD2, SOX9, SPIRE2, SPPL2A, SPRED1, SPTLC3, SREK1, SRGAP1, SRPRA, SSBP2, STK17B, STK38, SVOP, TAF8, TAOK1, TBCCD1, TCEANC2, TCF20, TEAD1, TERF2, TFDP2, TG, TGS1, THAP6, TIFA, TIGAR, TLL1, TMEM100, TMEM106B, TMEM170A, TMEM245, TNFRSF11A, TOR1AIP1, TP53, TRAF6, TRAK1, TRAPPC10, TRIM35, TRMT2B, TRPM6, TSC22D2, TSPAN31, TUT1, TXK, TXNDC15, TXNDC5, UBN2, UBR3, UGGT1, UGGT2, UHMK1, ULBP3, UQCR11, USP1, USP53, VCAM1, VEGFA, VOPP1, VSTM4, WAC, XKR7, YTHDC1, ZBTB44, ZCCHC4, ZDBF2, ZMAT3, ZMYM1, ZNF106, ZNF264, ZNF35, ZNF451, ZNF573, ZNF585B, ZNF611, ZNF620, ZNF704, ZNF805, ZNF843, ZNRF3
